Paper: PMC8642527
Gene lists read by software from the paper's tables and supplementary files (Rummagene). Names were converted to human gene symbols, whatever the organism studied; row order is not kept.

Column: 12079_2021_Article_631.nxml--Protein
Caption: belong to this family in mammals, such as mice and humans (Hu et al. 20**1**)  Expression of CCN family members in murine and human embryonic musculoskeletal systemCartilageCCN1CCN2HumanCCN3CCN4CCN5
Genes (5): CCN1 CCN2 CCN3 CCN4 CCN5
